Paper: PMC8087684
Gene lists read by software from the paper's tables and supplementary files (Rummagene). Names were converted to human gene symbols, whatever the organism studied; row order is not kept.

Column: 41598_2021_Article_88585.nxml--Gene_ID
Caption: a direct target of TXNRD1 that we quantified as elevated in HLRCC versus NS ULMs2**4**  Peptides quantified in HLRCC versus NS ULMs encoding functionally characterized 2-succinyl modified cysteine residues(Median LogFC)CLIC1MGST3PRDX5NFKB1CKB
Genes (16): DMD GUCY1A2 SRC TUBB2A CA3 MARCKS CTPS1 MIF AKR1C3 PKM GSR MAPKAPK2 TXNRD1 HMOX1 CDK6 TFRC

Column: 41598_2021_Article_88585.nxml--Gene_name
Genes (5): PRDX5 MGST3 CLIC1 NFKB1 CKB

Column: 41598_2021_88585_MOESM2_ESM.xlsx-SuppTable2-Gene
Caption: RNA-seq, and quantitative MS-based proteomics of fresh-frozen ULM specimens from NS women (n = **1**)  Supplementary Information 2
Genes (6): HMGA2 MED12 COL4A6 FH HMGA1 COL4A5

Column: 41598_2021_88585_MOESM2_ESM.xlsx-SuppTable12-GeneSymbol
Caption: RNA-seq, and quantitative MS-based proteomics of fresh-frozen ULM specimens from NS women (n = **1**)  Supplementary Information 2
Genes (226): DMD SORBS1 ITGA8 ATP5MK ITGA1 TRA2A PGK1 PRELP TPM1 SYNPO2 ENO2 ARHGEF25 UIMC1 CYB5R2 AEBP1 MARCKS JCAD ME1 ALDH3A2 COL5A1 COL16A1 PRDX4 AK4 PLOD2 LCP1 PBDC1 ARHGEF6 PPP1R14A CA3 DSTN PCOLCE ALDOC CALD1 LSM6 LDHA TMPO HYI FTL TFRC EEF1B2 CDH11 TES HMGA1 PAGE4 TPI1 TSNAX MIF4GD KHDRBS3 CAND2 ISOC1 CNPY4 FUCA1 ENPP1 RTN1 THBS4 HNRNPH1 AKR1C3 AK1 STAMBP TPPP SOD2 AARS1 CTPS1 ACADM FTH1 MYH11 RAB13 THBS1 PIR FNDC1 COL6A1 G6PD COL1A1 LANCL1 GBP2 ALDOA STMN1 PMVK CETN2 OPLAH ENDOD1 P4HA1 DUT FTO AKR7A2 ARRB1 ACOT7 CTPS2 MOB3A CPB2 CRABP2 C1orf198 LIN7A PLD3 PGAM1 THBS3 TMED10 SLC2A1 COL12A1 PKM TKT HDDC2 ACTN2 SERPINB1 PRDX1 CBR1 PNPO HMGN1 TNS1 RABGEF1 NCALD ALDH1A3 AARSD1 GUCY1A2 MAPRE3 AKAP12 CTSB PI4KB PGD HDHD3 CUTC ENO3 NQO1 MXRA5 LPP CBR3 CDK6 CKB DDI2 PI16 COL6A3 ANK3 AFAP1 CAB39L NIPSNAP1 SRC NXN NDRG1 STMN2 MAPT GCLM CAVIN1 PDLIM7 TXNRD1 PCP4L1 TAGLN IMPACT PCP4 FSTL1 MYADM CCDC91 NAV1 SPON1 DTNA AKR1B10 ETFB VCAN SNX4 EPPK1 KIF5B GMPPB CPPED1 UCHL1 SELENOW SYNM HMOX1 MAPKAPK2 SMOC2 FARP1 PLXDC2 NID1 PABPC4 PDE1B LRRFIP2 GBE1 PPP5C GSR HSPG2 SOD3 TNN GUCY1B1 GLO1 SRM IDH3A DCX SSH3 HAAO SUCLG2 SCRN1 NHLRC2 HNRNPH3 TJP1 COL15A1 SQSTM1 FABP5 DDAH2 PYGM UBE2D1 OLA1 MFGE8 PTEN GAPDH RERG TMED8 POSTN FBLN2 CNN1 ARHGEF2 SRXN1 PGM5 NAGK FHL2 ENO1 MYL9 RDH11 ZNF185 CTSA FBLN5 IGF2BP2 MIF VWA1 CIRBP STBD1 SERPINF2 TUBB2A PFKP

Column: 41598_2021_88585_MOESM2_ESM.xlsx-SuppTable15-Gene_Symbol
Caption: RNA-seq, and quantitative MS-based proteomics of fresh-frozen ULM specimens from NS women (n = **1**)  Supplementary Information 2
Genes (120): TPM1 TCF4 SULF1 DPP6 PLXNC1 HMOX1 PCP4 ADAMTSL3 FBLN5 LPP CCN2 PRDX4 PFKP RTN1 PGD REV3L CDKN1A SGCD GBP2 PIR NQO1 GPRASP1 PGAM1 AKR1C1 MRC2 CDC42EP3 TPI1 P4HA1 AKR1C3 RPL37A ENO1 AOPEP FNBP1 SOCS2 BNIP3 NET1 AHNAK PRELP ME1 IMPACT POSTN GBE1 GJA1 OLFML2A IRAK1 MYO15B MARCKS SLC24A3 TSPYL5 PTBP2 OLFML1 FLRT2 KLF12 APOD TCF7L2 OLFML2B KCTD12 ALDH1A1 ITGA8 FTH1 SCRN1 ARID4B AP1S2 ETFB SFRP1 FABP5 IDH3A DKK3 PRDX1 GCLM ALDH3A2 PDLIM4 TFRC SEMA5A MEIS1 CALD1 HPGD FTL PDLIM7 ZHX2 NBL1 PGK1 RAB13 TJP1 SDCCAG8 TNFRSF21 FXYD1 GLO1 GULP1 CD200 TRIM16 NPY1R CA12 CTNNBL1 TKT HCFC1R1 NR2F1 ADAM21 CTNNAL1 GLIPR1 ALDOA SQSTM1 RASL11B ENO2 MFAP5 LBR BNC2 SPON1 LDHA USP11 DMD NR2F2 CIRBP FHL2 CREG1 PHACTR2 CBR1 CRABP2 SACS ATP6V0D1

Column: 41598_2021_88585_MOESM2_ESM.xlsx-SuppTable16-Gene_Symbol
Caption: RNA-seq, and quantitative MS-based proteomics of fresh-frozen ULM specimens from NS women (n = **1**)  Supplementary Information 2
Genes (27): EPB41L1 PDLIM3 PFDN5 SLC25A12 PBX1 SLC2A1 FBLN2 ENO3 SHMT2 PSME1 CISD2 FECH LAMA2 RABEP2 SERPINA7 S100A6 TALDO1 CD2AP SDHA LDHA HNRNPH3 AARS1 AZGP1 PYGM TXN SYNE1 AK1
